Paper: PMC3413665
Gene lists read by software from the paper's tables and supplementary files (Rummagene). Names were converted to human gene symbols, whatever the organism studied; row order is not kept.

Column: pone.0042494.s018.xls-Hoja2-Table_S8_Primer_sequences_used_for_qRT-PCR_validation_of_the_36-gene_test_using_FFPE-samples_from_lung_adenocarcinoma_patients; pone.0042494.s015.xls-Hoja1-Unnamed_4
Caption: PCR Master Mix (Applied Biosystems). The sequences of all primers used are detailed in **Table S8**  Primer sequences used for qRT-PCR validation of the 36-gene test using FFPE-samples from lung adenocarcinoma patients. (XLS)  Click here for additional data file
Genes (30): MAD2L1, TRIP13, BRCA1, CDCA8, CHEK1, H2AZ1, CCNA2, ECT2, KIF18B, FUBP1, TRIM2, GMPS, GEMIN6, TFG, CTSV, SKP2, MCM10, PRDX2, GCN1, PEBP1, BRCA2, TEX30, CDC6, ERO1A, NDC1, CKS1B, CEP55, HSPA14, CKS2, SUV39H2

Column: pone.0042494.s013.xls-Hoja1-Unnamed_4
Caption: small gene set size (Materials and Methods, Figs. S1 and S2A-C, Tables S2 and **S3**)  Probesets corresponding to the 40-gene test, and associated Cox analysis. (XLS)  Click here for additional data file
Genes (32): NUSAP1, MAD2L1, PLK1, CBX7, HSP90AA1, ERO1A, PARP3, MCM10, BUB1B, AURKB, KIF11, CCNB2, CDKN3, AURKA, CDK1, TOP2A, TOMM70, MIS18A, HMMR, CIAPIN1, LRP8, BRCA1, CDCA3, ATAD5, RACGAP1, UBE2C, TRIP13, DSCC1, ELOVL5, CENPU, SPAG5, PBK
